Paper: PMC11405035
Gene lists read by software from the paper's tables and supplementary files (Rummagene). Names were converted to human gene symbols, whatever the organism studied; row order is not kept.

Column: jci-134-170246-s074.xls-Supp_table_15_-_DEP_mass_spect-PG_Genes
Genes (81): LTBP4, ANXA3, SERPINE1, GDF5, ANXA1, ADAMTS2, CTHRC1, ADAMTS5, MATN2, WNT7B, S100A9, COL1A1, SEMA3D, TGFB2, SLIT2, AEBP1, NTN4, GDF15, POSTN, OGN, ADAMTS10, PDGFC, MDK, PXDN, BGN, GAS6, ADAMTS12, NPNT, WNT5A, HAPLN3, CCL5, GDF6, COL18A1, ADAM17, MGP, PDGFB, SDC1, COL5A1, MEGF6, TNFSF9, SDC2, HSPG2, ADAM10, GPC4, PLAU, TNC, FGFBP3, SERPINE2, PCSK5, S100A13, CLCF1, GPC1, AGRN, IGFBP5, SEMA3B, FNDC1, HHIP, INHBA, SULF1, LGALS3, FSTL3, LOXL1, FGG, BMP1, ABI3BP, HMCN1, CRLF1, SEMA3A, LGALS8, CRISPLD2, CXCL11, COL7A1, FBN2, FGF5, ADAM9, HTRA1, TGFBI, VCAN, ANGPT1, SEMA3E, CTSS

Column: jci-134-170246-s080.xls-Sheet1-tf
Genes (95): GLIS3, EMX1, HES2, HOXB8, POU6F2, EBF3, NFATC2, HOXB3, CDX2, HOXD8, ZNF140, KLF11, KLF15, MEF2C, DBP, GATA1, HOXB4, POU5F1, ARNT2, ZNF528, ESRRA, ZNF684, BARX2, ZNF143, MITF, HNF4G, HOXB6, SPI1, TP63, POU5F1B, KLF5, HNF1A, TFAP2A, SREBF1, NFKB1, JUNB, TFAP2B, NRF1, FOXP3, POU3F3, NR1H4, HESX1, HOXD3, HOXB9, ZNF382, LHX6, MEOX1, GRHL2, NR4A1, NR3C2, NR6A1, PAX3, TFCP2, EMX2, FOXP2, KLF6, SP4, ZNF460, EHF, JUN, RELB, GATA3, UNCX, NR1I2, ELF5, POU6F1, BACH1, MZF1, HLF, ZNF135, ELF3, NFYC, MLXIPL, GRHL1, PPARG, GBX1, THRB, FOXC1, TBX20, ESRRB, RAX2, HNF4A, POU3F4, HSF4, BSX, HOXB5, FOXP1, ISX, TWIST1, ZNF274, HNF1B, LHX1, RORC, SP2, HOXB7

Column: jci-134-170246-s080.xls-Sheet1-gene
Genes (653): MUC20, SNX10, NPAT, ARAP2, TRPV4, FLNB, MAL, ALDH1L1, LRRC2, ADAMTS16, PLEKHG4B, TOX3, SYBU, LAMA1, MCCC1, ELOVL7, ACSS1, FHOD3, ATP1A1, UNC13C, SH2D4A, TBC1D8, TNIP1, KLHL2, COG7, ABLIM1, ABHD17C, ANO5, VPS37B, PHYHIPL, ETFDH, CLCNKA, SCCPDH, CLDN14, BCAM, CPEB4, GLDC, CHKA, INTS10, BRINP3, SNTB1, ARNT2, TMEM116, CFAP70, GABRA2, MITF, GPI, SKAP1, CADPS2, EFCAB6, MALRD1, PPP1R9A, RALGAPA2, AP1S3, PRKAB1, PDE9A, SLC44A5, IPCEF1, MAST4, BCL2, ACOT11, SNX24, PTGER3, DNAH6, PACRG, ELF3, PTPN3, SERINC2, CNDP2, RPS6KA6, SULT1C3, TBC1D30, SHROOM3, SCIN, CASZ1, IFT88, MOB1B, CDH16, AK3, SLC12A1, FHIP1A, HSPBAP1, GRAMD2B, DAB1, RP1, HUNK, COBL, EMX1, PIK3C2G, KNG1, ASTN2, GOLGA8B, WHRN, SLC38A1, TPK1, PKHD1, CIT, ZNF385D, PLEKHA7, NRCAM, PKP4, VAV3, PALM2AKAP2, NDST3, RASSF4, TRPM7, DPP10, ZMYND8, CFAP43, AK8, SLC6A12, GRB14, BMP6, TGFA, SOX6, ZXDC, SLC28A1, SLC19A2, STK33, MUC1, CLYBL, MAP7, FAAH2, TMEM213, DZANK1, VEPH1, STPG2, NMD3, ZFYVE28, ABCA5, NUP210, RDH8, CYFIP2, SLC5A12, TMEM171, DNAH5, RHEX, CPM, CACNA1A, GOT1, SEMA4D, ARSJ, NOS1AP, FGF14, CCDC198, GPAT3, CDKL1, BACH2, STK32B, DNM3, ASRGL1, CAT, TTC12, LMO7, PROX1, HS6ST2, ANK2, DCUN1D1, JUN, PROM1, KIZ, PRUNE2, ITPKB, ZNF208, CLINT1, GALNT18, SGMS1, ARFGEF3, RASAL1, RBM47, BCR, RIMKLB, MERTK, LRBA, EPB41L4B, POF1B, HEXA, SIM1, LSR, SYN3, STOX2, UGT8, COBLL1, ZNF19, SLC16A12, TANC2, EPHX2, ARHGAP6, RALGPS1, TOM1L1, RPS6KA2, FTCDNL1, RALYL, CCDC148, BTBD3, ANK3, LRRK2, BHMT2, PFKFB2, ADK, B4GALNT2, DENND1B, TSGA10, PITPNM2, TRPS1, FNBP1L, USP54, NEDD4L, SEMA6D, HPN, SLC16A7, ZNF737, WDR72, ERMP1, PLCL1, MYEF2, RAVER2, FGFR2, PEX1, SCGB2B2, PHF8, UBL3, ADAMTS17, GRIP1, TOP6BL, HNF4G, BOD1L1, BLNK, IQGAP2, UGT2B7, HIBADH, IVNS1ABP, SHTN1, PTBP3, MGAT4A, LEKR1, MAGI3, OSBP2, KCNJ1, CYRIB, LMF1, PTPN21, CPNE8, WNK4, PCSK6, KCNQ1, NTRK2, EHF, GPC5, HNF1B, SLC60A1, NEK10, GTF2IRD2, STUM, FAM169A, KANK1, ERBB2, BICDL1, DTNB, UMOD, SGSM2, ASXL3, ADGRF1, GKAP1, TBC1D9, RECQL5, FNIP2, PPIP5K1, TNFSF10, ARHGEF28, GRB7, FAM184A, PITPNC1, RAB3IP, ACSL1, MTX2, GRHL2, KLHL8, CDH1, RASSF6, LIMCH1, EFNA5, WDR17, ANKRD7, UBXN2B, CA2, SLC16A5, GOLM1, EVC, BCL7A, VAT1L, KCNIP4, KCNK13, PCBD2, ZNF385B, ANKRD6, CLDN10, KCNJ3, TNIK, WWP2, HOMER1, LONRF2, DEPTOR, MAP3K21, SEL1L3, PLIN5, CLCN5, RBFOX1, MTSS1, MYH14, CALCR, PADI2, FAT1, SLC16A10, RTTN, NUDT4, RBBP8, PATJ, UBTD1, TRMT9B, TMPRSS2, LMBR1, LLGL2, CFAP221, PCDH9, KCTD16, NFYC, ARRDC4, FRK, UPP2, CAPZA2, ZNF69, CMTM4, DCDC2, TFAP2B, TRIM24, L2HGDH, FRAS1, MTMR10, PAX2, ATF7IP2, CSGALNACT1, ESRRB, NUAK2, IGF2BP2, COL28A1, STX3, HAGH, TCEA3, DNAH7, DNAI7, EML6, DAP, TSPAN33, IDH2, PPP2R5A, ZNF33A, HGD, KSR2, OSBPL3, THSD7A, PTPN14, ITGA2, MTURN, SLC4A7, LRRN2, PNPLA7, FZD6, AFDN, KIAA1958, PTPRJ, NR3C2, PRKAA2, RBAK-RBAKDN, MYO5C, PGCKA1, MECOM, OFD1, IGSF3, AGRN, CHD7, TRHDE, RASEF, STRBP, MAP3K15, TRABD2B, TPD52L1, CIITA, SLC20A1, NME5, RGS6, CD58, CBFA2T2, RGL3, SPTLC3, LYPD6B, MPP7, SCNN1A, KIFC3, TUBGCP2, KIF16B, ENTPD5, ADGRG1, OSBP, PDE1A, CD2AP, IRAK1BP1, PANK1, PDE10A, TDRP, DMKN, ACTR3B, ACACB, CFAP54, SYT7, GCNT2, ADAMTSL3, NTN4, TEX9, KATNAL2, CCSER1, HADHB, ACTR3C, WDFY2, SPATC1, ST3GAL6, TMEM164, TAFA2, MYO5B, RNPC3, NR6A1, PTH2R, DCDC1, LRP1B, KCNC3, ABHD18, EPB41L5, PPARGC1A, KIF6, HSPA4L, PDE8A, SPEF2, HOXB3, SLC25A27, MBP, ATP6V1H, SUMF1, KIF12, ABTB2, AK9, MROH1, ZNF33B, FHIT, SLC3A1, SLC44A3, FOXP2, WEE1, STON2, EPS8L2, MYO15B, DZIP1L, NEXMIF, CCDC30, PLS1, IFT74, AFG3L2, TMC4, SLC22A2, PREPL, PPP2R2B, EPN1, IQCH, HOOK1, SLCO4C1, PRKX, CCDC88C, ERBB4, SPAG16, DAPK1, AIF1L, SPATA17, SLC43A2, GOLGA8A, LRRIQ1, OCLN, ARHGAP12, IKZF2, CCDC178, CRYL1, NOMO3, MPPED2, ZMAT1, TCAIM, CDS1, ACADL, CEMIP, SORT1, CEP70, PPP2R3A, PRDM16, GALNT7, CGNL1, SUDS3, IL7, KCTD8, PLPPR1, MAPK8, FGD4, LRP2, TMCC3, MOK, PXDNL, GSDME, PROM2, TRIM2, SCTR, REPS2, GAREM1, RGS3, SGPP1, ARHGEF3, CA10, GNGT1, AKAP6, GP2, SAMD12, KCNJ16, CFAP91, DNAH14, GPR39, TDRD3, F11, FSIP2, TOX, ANKRD18A, FMN1, CA12, CRYBG1, PPARA, EYA3, SLC35F5, PRELID2, CLEC16A, ARG2, SULT1C2, PPM1K, MPC1, RNF144B, SORCS2, STYXL1, ABO, MAP3K1, CACNA2D3, GPR160, PLEKHH1, KCTD1, ABHD12, KIF13B, LARP1B, RAP1GAP, PRKCQ, HS3ST1, BTBD7, ARHGEF38, COL4A5, PIK3CB, RIC3, KIAA1671, ACP3, MCF2L, PRKD1, HYDIN, KLHL32, SCN2A, TENM4, SHROOM4, ZNF420, FA2H, CACNA1H, PTPN4, SAMD5, FXYD2, PPP1R13B, CSRNP3, MAOA, PDXK, BACE2, SELENBP1, ZNF98, OSBPL11, LGR4, CDK14, SGPP2, ESRRG, SMTNL2, BEND7, DMGDH, PTGFR, ATP6V1A, SCN3A, SACK1B, NELL1, AGBL4, SPAG1, TSPAN12, TBC1D14, SRGAP3, MACC1, SPAG17, KCNK1, NELFA, SCRN1, LYPLAL1, USP2, SYK, CADM1, EGF, EFHD1, SIM2, ZDHHC2, INTS3, SLC49A4, AAK1, MYO3B, LRRC37A3, NEBL, HSD11B2, ARID4A, SUSD4, MTR, HACD2, FRMD4B, MGAT5, ERBB3, ZNRF3, PTPN13, SLC22A4, NRK, FREM2, ATP6V0A4, PCLO, DRC11, CMYA5, MEGF11, MAGI1, MTIF2, ABCC5, TFCP2, RALGPS2, SETDB2, NFE2L3, MFHAS1, IQUB
